Paper: PMC9824945
Gene lists read by software from the paper's tables and supplementary files (Rummagene). Names were converted to human gene symbols, whatever the organism studied; row order is not kept.

Column: 12885_2022_Article_10461.nxml--Gene_symbol
Caption: Reportedly, protein lipoylation in TCA cycle triggers the onset of cuproptosis via FDX**1**  Seventeen critical genes involved in cuproptosis processFDX1LIPT1LIASDLDPDP1DLATPDHA1PDHBDBTGCSHDLSTSLC31A1ATP7AATP7BMTF1CDKN2AGLS
Genes (17): ATP7A ATP7B CDKN2A DBT DLAT DLD DLST FDX1 GCSH GLS LIAS LIPT1 MTF1 PDHA1 PDHB PDP1 SLC31A1
